Paper: PMC3863528
Source: Rummagene, which extracts columns of genes from supplementary tables. Genes are given as human symbols even where the study used another organism, and not in the table's order.

Column: MI2013-731023.nxml--Unnamed_0
Caption: [22]. The genetic and biological characteristics of the IRF family members are listed in **Table 1**  Interferon-regulator factors and macrophage polarizationIRF-1IRF-2IRF-3IRF-4IRF-5IRF-6IRF-7IRF-8IRF-9
Genes (5): IRF2, IRF8, IRF7, IRF1, IRF9
